Paper: PMC12184169 (part 9 of 9)
Gene lists read by software from the paper's tables and supplementary files (Rummagene). Names were converted to human gene symbols, whatever the organism studied; row order is not kept.

Column: KCCY_A_2402191_SM0083.xlsx-CCL218-HighGene5
Genes (1729): A4GALT, ABCA1, ABCB1, ABCB7, ABCD1, ABCG1, ABCG2, ABHD10, ABHD12, ABHD2, ABHD6, ABT1, ACACA, ACADS, ACAP2, ACAT1, ACER2, ACIN1, ACO1, ACO2, ACOX1, ACSF2, ACSL1, ACSL3, ACSL4, ACSS2, ACTB, ACTR2, ACVR1, ACVR1B, ACVR2A, ADAM10, ADAM8, ADAM9, ADAMTS13, ADAR, ADCY4, ADCY6, ADCY7, ADI1, ADM, ADM2, ADORA2B, ADPRHL1, ADRB1, ADSL, AFAP1L2, AFG3L2, AGA, AGR2, AGRN, AGTPBP1, AHCYL1, AHCYL2, AHI1, AIDA, AIMP1, AK3, AK4, AK7, AKAP11, AKAP12, AKAP13, AKAP7, AKAP8L, AKAP9, AKR1A1, AKT1, ALAS1, ALCAM, ALDH18A1, ALDH1A3, ALDH4A1, ALDH5A1, ALDH9A1, ALG9, ALKBH1, AMFR, AMIGO2, AMN, AMOT, AMPD2, AMPD3, ANAPC1, ANGPT4, ANGPTL4, ANK3, ANLN, ANXA1, ANXA2, ANXA4, AOC1, AP1G1, AP2B1, AP3B1, AP3M2, APC, APH1A, APLP1, APOBEC3C, APOBEC3F, APOH, APOL1, APP, AQP1, ARAF, ARAP1, ARF1, ARHGAP10, ARHGAP12, ARHGAP35, ARHGEF18, ARHGEF7, ARID1A, ARID4A, ARID4B, ARL1, ARL6IP1, ARL6IP5, ARPC2, ARPC5, ARPP19, ARSA, ARSK, ASCC3, ASH1L, ASPH, ASPM, ASS1, ATAD1, ATAD2B, ATF2, ATF4, ATG14, ATG3, ATG4A, ATG4D, ATG5, ATG7, ATM, ATP10B, ATP13A2, ATP1B1, ATP2A2, ATP2B4, ATP2C1, ATP6AP1, ATP6V1C1, ATP6V1E1, ATP6V1H, ATP7A, ATP8B1, ATP8B3, ATR, ATXN3, AURKA, AXIN2, AXL, B2M, B3GNT2, B4GALT1, B4GALT5, B4GALT6, BACE1, BAG5, BANK1, BARD1, BBC3, BBS2, BBS4, BCAR3, BCAS3, BCAT2, BCL10, BCL2L11, BCL6, BCOR, BECN1, BHLHE40, BID, BIRC2, BIRC3, BIRC5, BLM, BLOC1S1, BLOC1S3, BMF, BMP2, BMP4, BMPR1A, BMPR2, BNIP3L, BOP1, BPNT1, BPNT2, BRAF, BRCA1, BRCA2, BRCC3, BRD1, BRK1, BTAF1, BTBD9, BTG1, BTN3A1, BTRC, BUB1, BUB1B, BUB3, C1GALT1, C2CD3, CA13, CAB39, CAB39L, CABP4, CALM1, CALM2, CALM3, CAMK2D, CAMK2G, CANX, CAPZA1, CARD8, CARM1, CARNS1, CASP3, CASP8, CASP9, CAV1, CAV2, CCNA2, CCNB1, CCNB2, CCNC, CCND1, CCNH, CCNT1, CCT4, CD14, CD2AP, CD46, CD47, CD81, CD9, CDA, CDC20, CDC23, CDC25C, CDC26, CDC27, CDC40, CDC42, CDC73, CDH1, CDH3, CDK1, CDK2, CDK5RAP3, CDKN1A, CDKN1B, CDKN2D, CDON, CDS1, CDT1, CDX2, CEACAM1, CEACAM5, CENPI, CENPM, CENPN, CENPO, CENPQ, CENPT, CEP120, CEP250, CEP57, CEP57L1, CEP63, CEPT1, CFDP1, CFLAR, CHAC1, CHCHD5, CHD7, CHEK2, CHKA, CHMP2B, CHMP4B, CHMP5, CHPT1, CHST11, CHST12, CHST3, CHST4, CHSY1, CHUK, CIB1, CISD1, CITED2, CKS1B, CLDN4, CLIC4, CLIC5, CLN5, CLOCK, CLTA, CLTC, CMPK1, CMPK2, CNNM4, CNOT10, CNOT6L, CNOT7, CNOT8, COG3, COG4, COL18A1, COL1A1, COL7A1, COMMD1, COPS8, COQ2, COQ5, COQ7, CORO1B, CORO1C, COX6C, COX7B, CPEB2, CPEB3, CPEB4, CPOX, CPT1A, CPT2, CRAT, CREB1, CREB3, CREBBP, CRK, CRKL, CRNKL1, CRTAP, CRY1, CRY2, CRYM, CSNK1A1, CSNK2A1, CTCF, CTH, CTNNA1, CTNNB1, CTNNBIP1, CTNND1, CTPS2, CTSB, CTSS, CTTN, CUL2, CUL5, CUL7, CXADR, CXCL16, CYB5R5, CYBA, CYP1B1, CYP2J2, CYP39A1, CYP4F3, CYTH1, DAB2, DAB2IP, DAG1, DAPK2, DAZAP1, DBF4B, DCK, DCLRE1A, DCP2, DCUN1D1, DDAH1, DDB2, DDIT3, DDIT4, DDR1, DDX18, DDX3X, DEGS1, DEK, DENND1A, DENND1B, DERL1, DGAT2, DGCR8, DGKA, DHCR7, DHDDS, DHRS3, DHX58, DISP1, DKC1, DLAT, DLD, DLG1, DLG3, DNA2, DNAJB1, DNAJC15, DNAJC3, DNAJC6, DNASE2, DNM1, DNM2, DOCK1, DPCD, DPM2, DPYD, DROSHA, DSC2, DSP, DST, DTNBP1, DTYMK, DUSP1, DUSP16, DUT, DVL1, DVL2, DYNLL1, DYRK1A, E2F1, E2F2, E2F7, ECI2, ECM1, EDEM2, EDEM3, EDN2, EFNA1, EFNA5, EFNB1, EFTUD2, EGFR, EGLN1, EGLN3, EGR1, EGR2, EIF1AX, EIF2AK2, EIF2AK3, EIF2S1, EIF4A2, EIF4A3, EIF4E, EIF4G1, EIF4H, ELF1, ELL, ELOVL1, ELP2, ENDOG, ENO2, ENOPH1, ENPP4, ENTPD5, EP300, EPAS1, EPB41L5, EPHB2, EPS8, ERBB2, ERBB3, ERCC1, ERCC2, ERCC8, ERI2, ERLIN1, ERLIN2, ERN1, ERN2, ERRFI1, ESAM, ESPN, ETS2, ETV6, EXOC1, EXOC2, EXOC3, EXOC8, EXOSC6, EXOSC9, EXT1, EZR, F11R, F2RL1, F3, F8, FA2H, FABP1, FADD, FAF1, FANCA, FANCD2, FANCG, FAR2, FAS, FASN, FASTKD2, FASTKD5, FBXO4, FBXO45, FBXO5, FBXO8, FBXW7, FCF1, FCHO2, FDXACB1, FEM1B, FEN1, FER, FEZ2, FGD2, FGFR2, FGGY, FHL2, FIP1L1, FITM2, FKBP10, FKTN, FLCN, FLNA, FLRT3, FMR1, FNBP1L, FNDC3A, FNIP1, FNTA, FOS, FOSL2, FOXO1, FOXO3, FSCN1, FTO, FUT8, FYN, FZD3, FZD4, FZD5, FZD6, FZR1, GAB1, GAB2, GABARAPL2, GAD1, GADD45B, GAL3ST1, GALNT11, GALNT6, GAPDH, GART, GATA3, GATA6, GATM, GBP1, GCC2, GCLC, GCLM, GFM2, GFPT1, GGT7, GIGYF2, GK, GLB1, GLCE, GLDN, GLG1, GLI2, GM2A, GMPS, GNA11, GNA13, GNA15, GNAI3, GNAQ, GNB1, GNB5, GNG12, GNG5, GNG7, GOLGA4, GOPC, GOSR1, GPAA1, GPC1, GPD1, GPD2, GPHN, GPI, GPSM2, GPX1, GPX3, GRB2, GRB7, GRK6, GSK3B, GSN, GSS, GSTO2, GSTP1, GTF2E1, GTF2H3, GTF2I, GTPBP1, GUK1, GYG1, HADH, HADHB, HAS2, HDAC1, HDAC3, HDAC4, HDAC5, HDAC6, HEATR1, HEPH, HERC1, HES1, HEXA, HEXB, HFE, HIF1A, HIPK1, HK1, HK2, HKDC1, HLA-A, HLA-B, HMGB2, HMGCR, HMGCS1, HMGN1, HMMR, HMOX1, HNF4A, HOOK2, HOOK3, HOXA5, HPCA, HPN, HPRT1, HPS4, HS6ST1, HSCB, HSF4, HSP90AA1, HSP90AB1, HSP90B1, HSPA1B, HSPA8, HSPD1, HSPE1, HSPG2, HTT, HYAL2, IARS2, IBTK, ICAM1, ID1, IDE, IDI1, IDS, IDUA, IFIH1, IFIT3, IFNAR1, IFNGR1, IFT122, IFT172, IGSF8, IKBKG, IL15, IL1RN, IL2RG, IL6ST, ILK, IMPA1, IMPA2, IMPACT, INPP5D, INPP5F, INSIG1, INSIG2, INSR, INTS10, INTS2, IPMK, IQCB1, IQGAP1, IQGAP2, IQGAP3, IRAK2, IRAK4, IRF1, IRF5, IRF7, IRF9, IRS1, IRS2, ISG15, ISG20, ITGA3, ITGA6, ITGAV, ITGB1, ITGB4, ITPKB, ITPR3, ITSN1, JAG1, JAK1, JAK2, JAK3, JDP2, JMJD6, JUN, JUNB, KALRN, KAT2B, KAZN, KCNE3, KCNK5, KCNMB4, KCNN4, KCNQ1, KDELR2, KDM1A, KDM2A, KDM2B, KDM3A, KDM4B, KDM5B, KDM6A, KIF11, KIF13A, KIF14, KIF16B, KIF1B, KIF20B, KIF23, KIF27, KIF2C, KIF4A, KIF5B, KITLG, KLF10, KLF2, KLF4, KLF5, KLF6, KPNA2, KPNA4, KPNB1, KRAS, KRT19, LAMB2, LAMB3, LAMC2, LATS1, LCLAT1, LDHA, LDLRAP1, LEMD2, LEPR, LGALS9, LGR4, LIF, LIG1, LIG3, LIMD1, LIMK2, LIPE, LIPG, LITAF, LMAN1, LMAN2, LMBRD1, LMNA, LONP2, LPCAT1, LPIN1, LPIN2, LPIN3, LRP1, LRP11, LRP5, LRP6, LRP8, LRPPRC, LSM1, LSM11, LSM3, LSM5, LSM6, LYN, LYST, MAD2L1, MAD2L2, MAFB, MALT1, MAML1, MAML2, MAN1A1, MAN1B1, MAN2A1, MAOA, MAOB, MAP2K1, MAP2K2, MAP3K1, MAP3K4, MAP3K5, MAP3K7, MAPDA, MAPK1, MAPK11, MAPK12, MAPK13, MAPK14, MAPK3, MAPK9, MAPKAPK2, MARCKS, MAT2B, MATN2, MBD1, MBD4, MBIP, MBNL3, MBOAT1, MBOAT2, MBOAT7, MCEE, MCL1, MCM2, MCPH1, MCTS1, MCU, MDH1, MDM2, ME1, MED1, MED12, MED23, MED30, MEF2A, MEF2D, MEGF8, MET, METAP1, MFF, MFN2, MGST2, MICA, MID1IP1, MILR1, MKNK2, MLH1, MLXIPL, MMP14, MMP15, MNAT1, MORC3, MORF4L1, MRPL13, MRPS18A, MRPS7, MRS2, MSH2, MSH6, MSL3, MSX2, MT1E, MTBP, MTHFD1, MTHFD1L, MTHFD2, MTHFR, MTMR2, MTMR3, MTR, MTRR, MUC1, MUC13, MUL1, MUS81, MXI1, MYB, MYC, MYH14, MYH9, MYL6, MYO18A, MYO1D, MYO1E, MYOF, MYSM1, NAA30, NAB2, NAF1, NAGA, NAGS, NAMPT, NBN, NCAPD3, NCAPH, NCBP1, NCBP2, NCK1, NCKAP1, NCOA2, NCOA3, NCSTN, NDEL1, NDFIP1, NDNF, NDST2, NDUFA13, NDUFB5, NDUFS1, NDUFS2, NDUFS4, NDUFV1, NEDD4, NEDD4L, NEDD9, NEIL2, NEK2, NES, NET1, NF1, NFATC2, NFATC4, NFE2L2, NFX1, NFYB, NGEF, NHERF1, NIPBL, NKAP, NLE1, NLRX1, NME7, NMU, NOD1, NOL11, NOL3, NOP14, NOTCH1, NPC1, NPHP3, NPHP4, NPM3, NPNT, NR1D1, NR1H2, NR2C1, NR2C2, NR3C2, NRP1, NT5C2, NTHL1, NTSR1, NUDT12, NUDT18, NUDT7, NUMB, NUP133, NUP153, NUP205, NUP43, NUP85, NUPR1, NUS1, NUSAP1, OAS3, OAT, OAZ2, OCRL, ODAD1, OGG1, OPA1, OPTN, ORC1, ORC2, ORC4, OS9, OSR1, OTX1, OVGP1, OXR1, P2RX4, P2RY2, P4HA1, PACS1, PACSIN3, PAF1, PAFAH1B1, PAG1, PAIP2B, PAK1, PAK2, PALS1, PANK1, PANK2, PANK3, PAPOLA, PAQR3, PAQR7, PARD3, PARD6B, PARP1, PARP2, PAX8, PCBD1, PCBP2, PCF11, PCM1, PCSK4, PCSK5, PDCD10, PDCD6IP, PDE4A, PDE4D, PDE5A, PDE9A, PDF, PDGFA, PDGFB, PDGFC, PDIA3, PDIA6, PDP1, PDP2, PDPK1, PDSS2, PDXK, PDZD11, PDZK1, PELI1, PER1, PER2, PERP, PEX11A, PEX11B, PEX13, PEX19, PEX3, PEX5, PEX6, PEX7, PFDN5, PFKL, PGAM1, PGM2, PGM3, PHF19, PHF2, PHF20, PHGDH, PI4K2B, PI4KB, PIAS1, PIAS2, PIAS4, PICALM, PIGA, PIGB, PIGT, PIGU, PIGX, PIGZ, PIK3CA, PIK3CB, PIK3R1, PIM1, PIN1, PINK1, PIP5K1B, PITPNM1, PITX2, PKD1, PKD2, PKIB, PKN1, PKN2, PKP2, PLA2G12A, PLA2G4A, PLA2G6, PLAC8, PLAU, PLAUR, PLCB1, PLCE1, PLCH1, PLD1, PLEKHA1, PLIN1, PLIN2, PLK1, PLK4, PLOD1, PLOD3, PLS1, PLS3, PLSCR1, PLTP, PLXNA1, PLXNB2, PLXND1, PMAIP1, PML, PMM1, PNPLA8, POFUT1, POFUT2, POFUT3, POLD1, POLD2, POLD3, POLD4, POLG, POLH, POLK, POLR2C, POLR2F, POLR2I, POLR2K, POLR3F, POLR3GL, POU2F2, PPA2, PPAN, PPARA, PPARD, PPARG, PPARGC1B, PPAT, PPFIA4, PPM1A, PPM1B, PPME1, PPP1CA, PPP1CB, PPP1CC, PPP1R15B, PPP1R1B, PPP1R2, PPP1R3B, PPP1R3D, PPP1R3E, PPP2CB, PPP2R1A, PPP2R5A, PPP2R5D, PPP3CA, PPP3CB, PPP3R1, PPP5C, PPT1, PRAF2, PRCP, PRDM5, PRDX2, PRDX4, PRELID1, PRIM1, PRKAA1, PRKAB2, PRKAR1A, PRKAR2A, PRKCA, PRKCD, PRKCE, PRKCH, PRKCI, PRKCZ, PRKG2, PRLR, PRMT2, PRMT6, PRNP, PROM2, PROS1, PRPS1, PRTFDC1, PRX, PSAP, PSEN1, PSMA2, PSMA6, PSMC1, PSMC6, PSMD1, PSMD10, PSMD7, PTAFR, PTCH1, PTEN, PTGES, PTGES3, PTGS1, PTK2, PTK2B, PTK6, PTK7, PTPN1, PTPN11, PTPN3, PTPN6, PTPRE, PTPRJ, PTPRO, PTPRU, PUM2, PUS1, PXN, PYGB, PYGL, QPRT, RAB10, RAB11A, RAB11B, RAB11FIP2, RAB14, RAB1A, RAB27A, RAB27B, RAB33B, RAB3GAP1, RAB5A, RAB5C, RAB6A, RAB8B, RABGEF1, RAC1, RAC3, RACGAP1, RAD50, RAD51, RAD51AP1, RAD51B, RAD52, RAD54L, RAD9A, RAE1, RAF1, RALA, RALB, RAP1A, RAP2B, RAPGEF1, RAPGEF2, RARA, RARG, RARRES2, RASA2, RASD2, RB1CC1, RBBP6, RBFOX2, RBL2, RBM17, RBM38, RBMXL1, RBPJ, RBX1, RC3H1, RC3H2, RDX, REST, RETSAT, REV1, RFC1, RFC5, RFK, RFX3, RHOA, RHOB, RHOC, RHOT1, RHOU, RIF1, RIGI, RIPK1, RIPK3, RNF113A, RNF125, RNF135, RNF168, RNF2, RNF20, RNF31, RNF4, RNF8, ROBO2, ROCK1, ROCK2, RPA1, RPA3, RPH3AL, RPL22L1, RPL26L1, RPL34, RPL39, RPN2, RPS21, RPS6KA1, RPS6KA3, RPS6KA5, RPS6KA6, RPS9, RPSA, RPUSD3, RRM1, RRM2, RRM2B, RRS1, RSAD2, RUNX1, RUNX2, RXRA, RYBP, SACM1L, SART3, SCAP, SCARB1, SCARB2, SCIN, SDC1, SDC4, SEC24B, SEC24C, SEC61G, SEL1L, SEMA3F, SEMA4D, SEMA4F, SEMA4G, SEPHS2, SERINC3, SERINC5, SERPINA5, SERPINB9, SERPINE1, SERPINE2, SETD3, SETD7, SETX, SFN, SFXN1, SGK2, SH2B3, SH3GLB1, SH3KBP1, SH3PXD2A, SH3TC2, SHC1, SHMT2, SHPK, SIDT2, SIN3A, SIRT1, SIRT5, SIVA1, SIX4, SKIC8, SLAIN2, SLC11A2, SLC15A2, SLC16A3, SLC1A1, SLC1A4, SLC22A3, SLC22A5, SLC24A1, SLC25A13, SLC25A17, SLC25A24, SLC25A42, SLC25A5, SLC26A6, SLC27A2, SLC2A1, SLC2A13, SLC30A1, SLC30A5, SLC33A1, SLC35B2, SLC35B3, SLC35D1, SLC35E1, SLC39A1, SLC39A10, SLC39A14, SLC39A5, SLC39A9, SLC3A1, SLC40A1, SLC67A1, SLC6A20, SLC6A8, SLC9A1, SLC9A6, SLCO1B3, SMAD1, SMAD2, SMAD3, SMAD4, SMAD5, SMAD6, SMAD7, SMARCC1, SMC1A, SMC3, SMG6, SMOX, SMPD1, SMPDL3A, SMS, SMURF1, SNAI1, SNIP1, SNRNP200, SNRPB, SNX14, SNX16, SNX27, SNX3, SNX33, SNX6, SOCS3, SOCS5, SOCS6, SOD1, SOD2, SOD3, SORBS1, SORD, SORL1, SORT1, SOS1, SOS2, SOSTDC1, SP1, SPAG5, SPNS2, SPR, SPRY1, SPRY2, SPTAN1, SPTBN1, SPTLC1, SPTLC2, SRC, SRD5A1, SREBF1, SREBF2, SRF, SRP68, SRPK1, SRRM1, SSX2IP, ST13, ST14, ST3GAL2, ST3GAL3, ST3GAL4, ST8SIA6, STARD3, STAT1, STAT3, STAT5A, STAT5B, STAT6, STEAP2, STIL, STK3, STK39, STK4, STMN1, STRADB, STRN3, STX12, STX16, STX3, STX4, STX6, STX7, STXBP1, SUCLA2, SUCLG1, SUCLG2, SUFU, SUMF1, SUMO2, SUN1, SUN2, SUPT16H, SUPT5H, SUV39H1, SUZ12, SVIP, SYK, SYNJ1, SYT12, SYTL2, SYTL3, TAB1, TACSTD2, TADA2A, TAF1, TAF1B, TAF7, TANC1, TAOK3, TARBP1, TARBP2, TBC1D20, TBCD, TBL1XR1, TBPL1, TBX3, TCEA1, TCF7L2, TCIRG1, TCN2, TEC, TERF1, TERF2IP, TESK2, TET3, TFAP2A, TFB2M, TFIP11, TFRC, TGFA, TGFB1, TGFB2, TGFBI, TGFBR1, TGFBR2, TGFBR3, TH, THBS1, THNSL1, THRA, THRB, TIMM44, TIMP4, TINF2, TIPARP, TIRAP, TK1, TLE1, TLR3, TLR4, TLR6, TMBIM1, TMBIM6, TMED10, TMED5, TMEM107, TMEM123, TMEM170A, TMEM59, TMF1, TMOD3, TNC, TNFAIP3, TNFRSF10A, TNFRSF10B, TNFRSF11A, TNFRSF21, TNFSF9, TNIK, TNKS, TNKS2, TNNC1, TNNI3, TNNT1, TOB1, TOMM20, TOMM7, TOP2A, TOPORS, TPBG, TPCN2, TRAF1, TRAF2, TRAF3IP2, TRAF6, TRAM1, TRAPPC9, TRIB3, TRIM25, TRIM37, TRIM38, TRIP12, TRMT11, TRPC1, TRPM4, TRPV1, TSC22D3, TSLIG1, TSPAN17, TSPO, TTF2, TTLL1, TUBB3, TUBGCP3, TUBGCP5, TUFT1, TWF1, TWSG1, TXNDC12, TXNIP, TXNRD3, TYMP, TYMS, TYSND1, UBA5, UBA52, UBA7, UBC, UBE2A, UBE2B, UBE2C, UBE2D2, UBE2D3, UBE2L6, UBE2W, UBE3A, UBQLN1, UBQLN2, UBR1, UBR5, UCK1, UFL1, UGCG, UGGT1, UGP2, UGT1A6, UHMK1, UNC13B, UNC13D, UPK3A, UPP1, UPRT, UQCRC2, UQCRFS1, UQCRHL, USP1, USP12, USP18, USP46, USP8, USP9X, UTP18, VAMP2, VAMP3, VAPA, VAPB, VCL, VCP, VCPIP1, VDR, VEGFA, VEGFB, VIL1, VKORC1L1, VLDLR, VNN1, VPS33B, VPS35, VPS36, VPS4A, VPS4B, VRK1, VTA1, WASF2, WASL, WDFY3, WDR1, WDR24, WIPF2, WNT4, WRAP53, WRN, WWP2, XAB2, XBP1, XDH, XPO1, XRCC5, XRCC6, XRN1, XYLT2, YAP1, YIPF5, YOD1, YWHAB, YWHAH, YWHAZ, ZBTB1, ZBTB46, ZBTB7C, ZC3H12A, ZDHHC7, ZDHHC9, ZFP36, ZFP36L2, ZFYVE16, ZFYVE27, ZKSCAN3, ZNF148, ZNF451, ZNF639, ZNF675, ZNRF1

Column: KCCY_A_2402191_SM0078.xlsx-TableS6-GeneID
Genes (80): ABCG2, ACTR1B, ARHGAP19, ARMC10, ASPH, AURKB, BLVRA, BRCA2, C1GALT1, CAMK2G, CCNG2, CDCA3, CDCA8, CDT1, CENPA, CENPQ, CHEK1, CMPK2, CPAP, CYTH3, DEPDC1B, DPY19L1, DPY19L4, DUT, ENO1, ENO2, ERLIN1, ESCO2, GJB2, GPAA1, GRHL1, GUSB, HAUS2, INCENP, ITFG1, KNTC1, LBR, LIPG, MALT1, MAP2K1, MKNK2, MYBL2, NEK2, NMU, NTF4, PANX2, PMEL, POLD2, POLH, PRC1, PRPS2, PRR11, PSRC1, PXMP4, PYGL, RALB, RANGAP1, RBM43, RFC2, RFC4, RHBDL2, RINT1, RTTN, SKA3, SLC35A3, SLC6A20, SLC6A8, SUN1, TACC3, TAF9B, TBCD, TDRD7, TICRR, TMEM40, TTC7A, TUBA1B, VEGFA, VKORC1L1, WDHD1, ZNF367

Column: KCCY_A_2402191_SM0078.xlsx-TableS6-GeneID_1
Genes (66): ABCC5, ABL1, ADAMTSL5, ADRA2A, ALDH2, AQP7, ARHGEF40, ARRB1, ARRDC2, BBS1, BCL2L1, CA12, CD24, CD74, CHPF, CTXN1, CXCL17, CYP27B1, DDX52, DPP4, FBXO10, FOXA1, FSCN1, FUT4, FXYD3, GGT6, GMFG, ID1, IGLON5, ITPR2, KIF12, KLF6, LRRC26, LRRC56, LYSMD4, MAP3K10, MECOM, MORN2, MYBBP1A, NOP2, NOPCHAP1, NRARP, OBSCN, PFKFB2, PIBF1, PLCG1, PODXL2, PUS3, SCAMP5, SLC26A2, SP140L, SP5, SSTR5, STK36, TBKBP1, TCTN1, TFAP4, TMEM184A, TPPP3, WARS2, YBEY, YTHDF2, ZFPM1, ZNF69, ZNF774, ZSCAN2

Column: KCCY_A_2402191_SM0078.xlsx-TableS6-GeneID_2
Genes (58): AKAP7, AMFR, ATP11B, ATP8B1, ATXN10, BRD1, C12orf76, CAMK2G, CDH1, CDK1, CLINT1, CPEB4, CTDSPL2, CTSD, DBP, DLGAP5, EEPD1, EIF3D, GSN, HYCC2, IFIT5, ITFG1, ITPR3, KBTBD2, KDM3A, KRT19, MAPK3, MGAT3, NCAPD2, NDUFV1, PACSIN2, PDCD7, PDK3, PER1, PGM1, PPP1CB, PPP6R3, PRC1, PRIM1, PRX, RAB11FIP5, RANGAP1, RNF183, SCD, SEC61G, SEPSECS, SLC11A2, SLC22A5, SLC24A1, TMED10, TMEM106B, TNS3, TOP2A, TRIM7, TTC39A, TTK, ZNF426, ZNRF2

Column: KCCY_A_2402191_SM0078.xlsx-TableS6-GeneID_3
Genes (91): ADCY5, AGAP3, AKR1B10, ALG13, ALG3, ARFIP2, ARMC7, ATF5, ATOH8, ATP6V0E2, BUD31, BYSL, CBX2, CC2D2A, CCAR1, CCDC106, CCNYL1, CELSR3, CLNS1A, CLPB, CYP2B6, CYTH2, DRAM1, DUSP6, DYNLT3, EEF1B2, EIF2B2, EWSR1, FBXO10, FOXP4, FPGS, FZD2, GCNT2, GLIPR1, GPATCH4, HSD17B10, ISL2, ITFG2, KDM8, KLHL35, LAMTOR1, LCN2, MRPL3, MRPS12, MRPS2, MRPS25, MTA2, NCMAP, NCOA5, NDUFAF4, NOB1, NR0B2, NUDC, PIERCE2, PIGM, PRKAR1B, PTGS2, RASL10B, RBM28, RCC1, RELB, RELL2, RFC3, RMDN2, RPL21, RRP36, SGTA, SIRT6, SLC25A22, SLC7A2, SLITRK6, SNAPC4, SPAG1, SPEG, SRSF7, STX2, TELO2, TFAP4, TRA2B, TRIM5, TRIM62, TRMT6, VSIG10L, WDR81, YWHAG, ZC3HC1, ZNF207, ZNF3, ZNF30, ZNF358, ZNF485
